Paper: PMC8765009
Source: Rummagene, which extracts columns of genes from supplementary tables. Genes are given as human symbols even where the study used another organism, and not in the table's order.

Column: v1.xml-Table_1-Gene_symbol
Genes (14): PAX4, PDX1, ABCC8, INS, HNF4A, CEL, HNF1A, GCK, HNF1B, NEUROD1, APPL1, KLF11, KCNJ11, BLK
